Source: Rummagene, which extracts columns of genes from supplementary tables. Genes are given as human symbols even where the study used another organism, and not in the table's order.

Genes (86): COX8A MT-ND6 DMAC2L NDUFA1 NDUFV2 ATP5MG COX7C NDUFB9 NDUFA9 NDUFB8 ATP5F1B COX4I1 NDUFB2 UQCRB NDUFB1 NDUFB11 SDHC SDHB ATP5IF1 ATP5F1C ATP5F1A NDUFS6 COX5B MT-CO2 CYC1 NDUFV1 NDUFA10 MT-ATP8 MT-CYB COXFA4 COX6C MT-ATP6 UQCRH NDUFS8 NDUFB10 NDUFA7 NDUFB4 NDUFV3 NDUFA3 MT-ND2 NDUFAB1 UQCRC1 COX7B MT-ND5 NDUFS3 NDUFA6 NDUFA13 NDUFA11 MT-CO1 NDUFA5 MT-CO3 NDUFC1 MT-ND3 ATP5MF UQCRQ COX5A NDUFB7 NDUFA12 ATP5PO MT-ND4 ATP5F1D ATP5ME NDUFS5 ATP5PD NDUFC2 NDUFB3 ATP5MK NDUFA2 UQCR10 COX6A1 NDUFS7 MT-ND1 ATP5PB SDHD COX6B1 UQCRFS1 COX7A2 NDUFA8 UQCR11 NDUFS4 NDUFS1 NDUFS2 NDUFB6 NDUFB5 UQCRC2 SDHA
Column: MSB-18-e10947-s010.xlsx-Table_EV2-Gene_name
Caption: copy number, possibly reflecting differences in protein synthesis by cytosolic‐ and mitochondrial ribosomes (Table **EV2**)  Table EV2  Click here for additional data file

Genes (14): TGFB1I1 TGFBI TGFB2 PDGFRB GCKR PDGFC MBOAT7 HSD17B13 TGFBRAP1 TGFBR1 TGFBR2 TGFB1 PDGFRA PNPLA3
Column: MSB-18-e10947-s006.xlsx-Table_EV3-Gene_name
Caption: TGFBR2 among all cell types, with copy numbers ranging from 150,000 to 2,000,000 (Table **EV3**)  Table EV3  Click here for additional data file

Genes (1581): EHD3 OAT PNP XRCC6 CYP2E1 ACACB BHMT2 ETFDH RSL1D1 APEX1 MIA2 PCOLCE HNMT ITGA2 NAXD LAMTOR3 NME2 RCC2 BAZ1A RCN3 DLG3 DAG1 YWHAQ UGT2B4 USO1 SSBP1 C8orf82 CIAO1 ERP44 SEC14L2 SRXN1 H2AX PA2G4 COLGALT1 PLIN4 KIF5B VAT1 GPD2 FMO4 GCK CAP1 ST6GAL1 ACOX2 AKR7A2 DAB2 DHRS1 GCLC COPS5 CHMP3 ATP5PO CNN3 CYP7B1 SOD1 NID2 RRAS ARHGAP25 HSD17B7 CYP1A2 HM13 ATP6V0D1 CPPED1 NHLRC3 GOT2 ATP11C MYO7A RRAS2 GNMT COX4I1 TRPV2 ACSS1 DCK ARHGEF1 RAI14 S100A6 SNRPN FLG2 COL8A1 SYK TOR1B CDS2 EIF3M HDAC1 PURA GATM RBP5 MAGOH LPCAT2 ASPDH CARD16 EPB41L1 ITGA6 LTBP4 OSBPL8 COXFA4L3 TNS1 HSP90B1 EMILIN1 FBP2 AP4E1 PALM PARP1 GOLGA4 LIME1 TRMT1 VWF SLC25A10 EPHA2 MAX SERPINB8 TPP2 PDE4DIP RIDA MXRA7 SGCE ECHDC1 DCTN1 AGRN NNMT SCRIB ALDH8A1 PRELP PSMD9 MOXD1 COL1A1 SRP9 CCNL1 ABI1 PPL GNPDA1 SHMT2 GNA13 PRDX3 ACADVL CRYL1 EXOSC7 IDH3B SMC1A SMARCC2 EPS15L1 CLIC6 ZFP36L1 COL6A3 PEF1 CD44 SEC24C CDH13 ALDH5A1 SUOX PRXL2A SLC22A3 HLA-DRB1 PRDX5 KANK2 EPB41L2 ITGA9 RAB27A CYP4F2 H3C4 ISOC1 RBMXL1 NUP155 MPST TBC1D4 GBE1 EEF1A1 ASGR1 MMP23B NAP1L4 ERLEC1 PPP1R3B CIDEB RBKS PHGDH LMNB2 PHYH DGKA AP3M1 FIS1 PRKDC LASP1 C1orf198 BAG3 CMAS SCRN1 QDPR PTPRCAP P4HA1 MVP RRS1 SAR1B PLXDC2 TPM4 GFUS GAA VAMP3 SLK TBCB ABCD4 VTA1 SDHA NUCLEOLIN PLEKHO2 DPYSL3 ARF6 RGN ECHS1 RBM12 SEC14L4 AKT2 TKT IGFBP1 PAPLN CBX5 LACTB PRR14 MYL6 DTD1 PRPSAP2 GFM1 PAFAH1B3 CAPN1 GCDH MTTP ACSL5 EMD LRPAP1 HEBP1 TKFC HSPA12A COL8A2 CUTA ABHD2 PLIN2 F9 BTF3L4 PTK7 HNF4A IFI16 EHD1 CRYAB OXCT1 PIN1 CFL2 HCFC1 STX7 ATP6V1D ANXA8L1 PLS3 EXOC4 STMN1 CAST CIRBP ITIH4 CLTA NCKAP1 GNE STXBP4 ANXA3 WDR1 VPS26A CD63 PLCXD3 UAP1L1 UGT2B7 DDX46 POF1B TECR EIF3I AIDA COL10A1 DLAT NCF2 VIM RAC1 PIP4K2B H1-4 RALB RBP1 UBTF FNTA NPNT GCA CCL18 AOX1 DDX1 MTX1 VWA1 CES1 AK2 TRIOBP RUVBL1 DMGDH ECH1 TLN2 MAL2 PFKL SLC16A3 TOP2B SEC31A XPNPEP3 PDZK1IP1 PTK2B FBLN1 EXOC3L4 TES FAHD2A SUPT4H1 PON3 HSPA12B MOCS2 RIOK2 ALDH7A1 DHRS7B PPP1R12A AGL CD109 COL3A1 CLEC4M HNRNPU TRRAP RBBP4 CYBB DCTN4 FGL1 UBE2K VEZF1 NOP58 ATP6V0A1 ALDH1L1 ACSM3 STAU1 CDA TMEM97 SFXN5 LSR VARS1 AGO3 LAMTOR5 FBLN5 RNASE6 COL18A1 PLAC9 EPCAM SEC24B DEK SP100 ENG HSPB6 GLIPR2 SUB1 GLYAT TMEM43 SUCLG2 BRIX1 SNTB2 EHD4 PPP1R12C GLUL ASGR2 THADA PKIB DCPH1 MLIP CAPN2 FCGR2B GNS SCO1 MIA3 NUDT5 ABCB8 RAB3D LNPEP CYP4A11 PGM2 SHROOM1 NONO THBS2 NADK2 ANXA13 ADAMTSL4 LBR GSN CHST4 ANKS1A CDH11 PHPT1 SNRPA1 ACTN1 A1CF HSD11B1 RAB11FIP5 CPNE2 RAB11B MACROH2A2 KIAA1217 SERPINE2 RRAD SLC2A2 ATP13A1 MRE11 HEATR1 MTCH2 RNH1 BRCC3 ADH5 HNRNPD CYP4F3 ANXA11 CYP11B1 THUMPD1 MME PKHD1L1 TRIM47 DDX6 PARP4 TIPE3 AP2A1 IDH1 HSDL2 PLEKHA5 PEX19 CTSG SDHB SLC20A2 KHK PDLIM1 ESYT1 MEST NCK2 ANXA5 ACSM2A GUCY1A2 CALR SORL1 TCEA3 LOC102724971 FERMT2 GPC4 MB H1-10 MVD KCNAB2 DDX18 EFEMP1 COBLL1 SUPT16H DECR2 CYP51A1 RMDN2 DBT SELENOM PHLDB1 MICALL2 ARHGAP21 HSPG2 AK3 VCAM1 PAFAH1B1 PIK3AP1 CDKN2AIP ITGAM SRSF1 C7 VAV2 TJP1 YWHAZ AMACR XDH PRODH2 EGLN3 FLNC ADH6 PCBD1 SMU1 ATXN10 ANK3 MVK PKM HNRNPUL2 CLIC1 MYLK ARL2BP PPP3R1 ACSS2 ECI2 MYADM H3-7 TM7SF2 HMGB2 SLC25A25 GIMAP4 ACTBL2 GMFG HCLS1 FBLL1 MYBBP1A TNS2 ANXA2 PLIN3 RAVER1 LDHB FKBP7 SLC1A5 EPS8L1 GCSH MNDA PDP1 AP3B1 CSNK2A1 RUVBL2 GPX8 PDLIM7 GPC6 BCL2L13 ADD3 SIRT3 STEAP4 LRPPRC LMOD1 SSRP1 RPS6KA3 FDFT1 GPT GNB4 MARCKS ACTN4 S100P GMPPB UNC45A COL4A1 PKD1 GUK1 VAMP5 PVALB SORBS2 HLA-DRA DHCR24 NPEPPS NOP56 FASN TIA1 PCK2 RDH16 DDX39B DDC ACAA1 CMPK1 NIBAN2 ALDH3A2 LSP1 MX2 PDCL3 NAPRT AEBP1 TMX4 UGT1A3 TSC22D4 SLC22A1 TCOF1 IQGAP2 COL6A6 ATP6V1C1 MRC1 ACACA AMT GIPC2 PDZK1 SLIRP KRT35 DIMT1 CPM SLC26A1 TPD52L2 PDGFRB PUF60 SORBS1 SCGN LAMC1 U2SURP VAPB PPP1R18 SSB AKR1D1 S100A10 U2AF2 EPHX2 LSS GLUD1 KRT19 TRIP6 HNRNPAB VPS18 TRIM28 CAMSAP3 GDI1 YWHAB HINT2 CFL1 ACAT1 ROCK1 SRPX AKR1C4 MAPKAPK3 THBS1 ETFB PPP1CB ACSM5 PDIA6 PPP2R2A HP1BP3 ACTB TXNL1 DNAJC13 PPP2CB RAP1B MYO1B LMAN1 IGFBP7 CREB1 GALK1 ITGA3 NOP2 MICAL1 CSRP2 JUNB SFXN1 CROCC ASMTL SLC29A1 PDIA3 PGM1 L2HGDH SULT1A2 PCGF6 CLSTN1 AKR1B10 BLMH MYO1C UBA2 ACAT2 PTPN12 PTPRS RDH11 GLS MYH10 MTHFR HNRNPA1 LGI4 MYH9 AK4 KRT18 EXOC7 QPRT POGLUT1 LAMA5 AKR1B1 ITGB2 SULT1B1 CA9 SYNCRIP FMC1 SELENBP1 TGFBI SCARB1 SLC39A14 SULT1E1 CAT FLOT1 PSMA3 PNPO ABHD14B SARDH CYP2D6 BANF1 LMNB1 PALLD CAD KAT7 SEPHS2 DDHD1 ABCB4 DOCK7 MAP4 HNRNPL ALB DYNC1I2 BDH1 LSM4 OPLAH ARHGDIB SEC23A PNO1 XRCC5 NFIB KRT23 CD8A PPP1R14A UROC1 PPP6R1 ENPEP FBP1 PGAM5 BNIP2 TPM3 DDX24 DKC1 TPPP3 AHNAK AMBP FABP5 TGFB1 TMPO AMPD2 CD58 ADK PCSK1N NAAA PCBD2 DLD KYAT3 FAM169A PEX3 NPTN SULT1C2 LTBP2 COX7C CNOT9 CYP27A1 ARHGAP1 PTPRC PECR CAPG FDX1 NSDHL SBF1 IGFBP2 TMEM126A TOR1AIP1 SLC25A22 GPX4 NIT2 EVL HADH SH3BGRL CBFB GBA1 ACOT13 PLOD2 REEP6 FMO5 HTATIP2 FCGR2C PCYT2 PRPS1 FKBP9 FARSB EFEMP2 GSTP1 APOA4 EBP SNTB1 DCTN3 GPD1L ACOX3 KEAP1 SMC3 LAIR1 EPS15 PROCR UGDH DPM1 TNS3 CES3 AKR1C1 ZMPSTE24 HIBADH NCK1 COQ7 PSAT1 CD70 KRT85 LGALS4 BPHL AP1S1 HMGB1 PRKAA1 SLC25A24 ATP6V1H APOOL RDX PRTN3 BGN MEMO1 ATP5F1A ANXA7 TUFM PRKCSH EHHADH DYNC1LI1 AKAP7 BLVRA HMGN1 ATP5MK DPYS DAO PRPF31 ACSM2B TBL1XR1 YBX3 GMPPA ENPP1 ROCK2 CYP3A7 COQ3 HIP1 SCP2 ZNF346 ITPRID2 PXDN ALPL CDC42EP4 MAMDC2 AGXT2 HAAO MYL12B FMO3 AFMID FUBP1 YAP1 EGLN1 KATNA1 DBN1 CNRIP1 PDHX GSR CRLF3 S100A11 ADD1 PMPCB IDI1 SDHD SLC22A9 ACOT1 OCIAD1 CDC42 MAPRE1 RGS10 IDH2 PLEC H1-5 WASF2 THNSL1 SNU13 PPIF PARVA SET ACY1 PSMB4 CYP2C8 SRSF2 ILF2 SPTBN1 TOR1AIP2 ABHD6 LAMC3 H4C1 TXNRD2 GPD1 HNRNPDL TAT BCKDK AGPAT3 CALU NELFA SEC24A CYP4F11 RBPMS ZYX RER1 RBM34 GPT2 HK1 IYD RSU1 ADIPOQ EEFSEC NIPSNAP1 TTPA GGT5 PKLR F13A1 LHCGR HNRNPK HPGD CMBL SFPQ EGFR TMSB10 XPO1 LUM ACTR10 AGAP3 PRKAR1A XYLB HNRNPA0 P4HB SBDS SORD LILRB1 MOV10 SYNPO2 COXFA4 NRP1 SSH3 MPC2 SAE1 LMCD1 PPP1R9B PTMA MPRIP ECI1 SART3 CD151 SND1 INHBE ME1 NUP43 SLC19A3 ADO LPP ITGAV SPN AIP PMVK ESPN UGT1A1 ALDH9A1 IARS1 CDH6 NRBP1 ACTA2 LYPLA1 RMDN3 TAGLN MACF1 NID1 BAIAP2L1 ENTPD5 ADSS2 LOXL1 SLC15A4 NARS1 RPLP1 GJB1 S100B PTPRG SRI ALDH6A1 ATIC CNN1 LONP1 SLC25A13 APOD TCEAL3 RASA3 PCNP ASPN COLEC10 THSD4 HS1BP3 DPYD GALT PLP2 MYL9 SPARC MIER1 RAB5C PSMD1 OIT3 VPS39 RAN STARD10 ADH1C PGRMC1 ABAT TSLIG3B COL1A2 SIN3A PPM1A C1QB MTMR10 TACSTD2 FDPS SERPINH1 TLN1 PHF3 TAGLN2 FLI1 G6PD TAX1BP3 GSTA2 SLC25A42 SH3GLB2 ENDOD1 CORO1A COL6A1 FGGY AP1B1 TPM1 TACC1 CD248 PLXNB2 PBLD CD81 AKAP1 RTN4IP1 ABCC6 PECAM1 NDUFB10 ATXN2L ZRANB2 MMAB PPOX GCHFR RILPL1 ACOT12 SH3BGRL2 HDHD3 BHMT SEC16B KRT6A EIF3A NIT1 C12orf75 PSMA6 EZR ARHGAP18 PYCARD COQ5 ASPG RTN4 ECHDC2 CLU FMNL1 HMGN4 MLXIPL TXNDC5 MAPK3 DGAT1 LDHD METAP2 H3C1 ACTR1A SERPINA3 MCCC1 SLC25A1 AKR1A1 ALG13 S1PR2 MMUT MTHFD1L STXBP3 ACADM BAX SLC27A5 TP53I3 ESD CBR4 ALOX5AP VCL LGALS3 FYCO1 ATP5F1B UPP1 VCAN ALDH2 BKGD NUP107 TP53I11 PHB1 CPD NHERF2 ATP5PD IL7R SIRT5 HMGCS1 GYG2 HRG DCN ILK NUDCD3 COQ8A STEAP3 ZC3HAV1L FAM3C SRPRB PRDX1 ACYP1 DDX3X HDGFL3 SHMT1 SH3BGRL3 MTHFS FLII UGP2 SOD3 ABRACL RND3 DMD IDH3G GPHN PEX5 HSPD1 SMARCA5 CLEC4G PPIH CAPZA2 DDX5 VPS13C SPATA25 COMMD7 UPB1 TMEM119 EPDR1 SPON1 DCPS IGF2BP2 PSMA4 ITGA7 ABHD10 MAOB TSC22D3 R3HCC1 LCP1 HKDC1 PLIN5 CSTB FLYWCH2 LSM6 FTCD ARPC5 SRP14 VCPIP1 IFITM3 RAB34 GZMK HNRNPLL DCTPP1 FKBP1A LEO1 EIF4A3 COL15A1 ENO1 CAV1 IGSF8 DVL3 PRKAB2 SERPINF1 RALY CTBP1 TIMP1 LRRC32 ADH1B RHOA EIF2A RASAL2 ALAD CASQ1 F5 PIGR ACYP2 FBN1 NCKIPSD ARHGDIA ERICH5 CYRIB LEMD2 PRMT1 ERP29 MCCC2 PPP1CA APEH FHL3 JCHAIN C1QC FXYD2 LAMB1 LPCAT3 IARS2 SEPSECS ADH4 RO60 FH ABCB10 COL12A1 FECH PAICS LYRM1 MOSPD2 USP9X TINAGL1 FBLIM1 MBD2 EXOC2 MIB2 PRKG1 PIP4K2A RNF170 SLCO1B1 SCARF2 ENAH GAS2 IMPA1 SULT2A1 PDCD10 OSBP SLC12A2 OLA1 TRIP10 UACA DCXR SLC25A20 SNX9 PML SUMO2 ESYT2 HADHA LAMP2 ACOT9 WNT4 SLCO2B1 PSMF1 MSN SYNGR2 ITPR2 FXN DPYSL2 HSD17B6 VASP RBM4 PCYT1A D2HGDH MTHFD1 PHKG2 H2BC12 NEXN NCSTN SH3GLB1 ENTPD1 CUL4B CLUH RAD21 CKB CCAR2 NDUFB11 DYNC1LI2 ACAA2 LMNA CRAT EML2 RRM2B HOOK3 SUN2 GUCY1B1 OXR1 HAGH SRPRA APOA5 ITGA1 STK4 TPP1 CYRIA PTPN11 SF1 GSTA3 FKBP5 GNG11 RTRAF ATP2A1 CYB5B DNAJC8 SUGCT FABP4 SDCBP2 HOGA1 HACL2 PEA15 PIGK SCLY SMARCA1 COL4A2 MFGE8 TSN PRKACB DPM3 HAO2 SLC27A2 DLGAP4 PHYKPL LTBP1 OTUB1 ACADS VILL CTSC SF3B1 HUWE1 CYFIP1 DCTN2 ENO3 PTMS ABCF2 MSRA TOR1A PHKB UGT2A3 CRIP2 SLCO1B3 CD99 AGO1 FLNA PALM3 EHD2 GPX1 SGCD PTPN9 PDIA4 CDKN1B CD59 AGPAT2 CTSL HSD17B11 ATP2B4 CPOX CYB5R2 NEO1 MASP1 TAOK3 PHIP DCAF11 CLPX ISLR CYBRD1 GNA11 EXOSC5 COPE GSS DHRS3 HSD17B10 PCK1 IRGQ PHB2 CTBP2 PLVAP TBK1 SLC6A12 BBOX1 SPR LXN S100A13 TJP2 SORBS3 COL6A2 TPD52 ARPC1B GOLM1 VSNL1 MACROH2A1 PSME3 DTNA FAM50A PLIN1 FAH RAB18 ALDOC GLOD4 KLC1 PPP1R12B GAR1 GPC1 GNPDA2 HTRA1 ATP2B1 IMPDH2 ITGA8 KYNU MAP3K20 FBLN2 PDXP MAPRE2 GGT1 ENOPH1 DPP4 CXCL12 CCDC6 ERMP1 FARSA PSMA7 HMGCS2 AGMAT COPG1 GORASP2 CAPNS1 PKP2 STK24 EPN2 NMRK1 AIFM1 RHEB CAND2 ATAD3A HSD17B8 PACSIN3 TNFAIP8 DHRS4 ACADSB SLC5A1 LCK DNM2 SFXN3 ABCE1 GEMIN5 ACY3 LLGL1 PPP6R2 CMC1 ELMO2 NEB CALD1 ALDH4A1 RAD50 SERPINA1 PEBP1 MAPK1 SRSF7 ISYNA1 AZGP1 GET3 DECR1 TIMP3 NT5DC1 ACTR3 GLYATL1 SLC25A12 HSD17B2 ACSL1 RIC8A CRYM UQCC6 AUH MLYCD TGFB1I1 LRRFIP1 SASH3 FN1 KRT7 SHTN1 HINT3 MYH14 APCS MYO1D ANXA4 SPTBN2 COL5A2 EPM2A DNAJA1 CD82 PRKRA PURB H2AZ1 AGO2 SAMHD1 VTN MAT1A MAT2B HMGCL AP3S1 SERPINB9 TRA2B PYGL DNAJC25 UBE2I ACSS3 ITGB1 LAP3 SH3KBP1 GSTA1 YWHAH PTPN23 SKIC3 ALDOA STON1-GTF2A1L PFAS GBP2 HSPB8 ADHFE1 AKT3 PDIA5 MECP2 ARPC2 SEC24D INF2 MAPRE3 TOMM70 ADH1A ANXA1 LSM2 RABGAP1L MEGF6 IVD TBC1D2B DYNC1H1 SART1 MAOA RBP7 SEC63 WFS1 TNXB CIAO2A SFT2D3 TSPO ICAM1 MGP PTBP1 FOXRED1 PSMB7 DHX15 PACS1 COPA DUSP3 TTC36 PDLIM3 FUS COL5A1 ALDOB PSMG2 CNN2 SLC25A6 AKT1 JPT1 SLC30A10 LHPP LANCL1 SERPING1 DCTD LGALS3BP GSDME ACBD4 TMEM231 SRM GSTZ1 TUBB6 DMAC2L LAD1 SLC39A5 LIMS1 SYAP1 NR2F2 SUSD2 CAVIN1 NES HRC NOP10 RECQL MPDZ CTTN C11orf96 PTPRF RTN2 TUT7 CGNL1 COL11A1 NUMA1 TBC1D24 BCAT2 HADHB ICAM3 TLE3 RAB10 KCTD12 TWF2 YWHAE
Column: MSB-18-e10947-s001.xlsx-Tab5-Gene_name
Caption: can be found in Table EV6. In total, we quantified 6,475 protein groups (Dataset **EV5**)  Dataset EV5  Click here for additional data file

Genes (114): PLOD3 DCN ITGB4 CD47 NID1 ADAMTS5 ACTN1 FBLN2 TGFBI ITGA6 CTSS ITGAV LAMC3 FBLN5 COL6A6 ITGA4 CST3 AGRN ITGA7 COL5A1 CAPN1 ITGAM A2M ELN FMOD SERPINH1 LAMB1 ITGA3 COL10A1 COL16A1 CTSL NCSTN VWF ANXA2 LAMA2 LTBP1 ICAM1 NPNT NID2 EMILIN1 BGN LGALS3 SPARC COL3A1 COL15A1 COL1A1 ENG LUM RIC8A EFEMP1 COL11A1 ITGA2 COL18A1 COL8A1 PLEC ITGA9 COL4A2 CD151 VCAM1 COL6A3 COMP ICAM3 FKBP1A COL5A2 COL6A2 LCP1 EFEMP2 VWA1 ITGA8 ITGB2 DST THSD4 TIMP1 MYO1E FBN1 CAPNS1 LAMC1 COL12A1 TNC LTBP4 THBS1 CTSG LOXL1 VTN COL8A2 DPT P4HB LAMB2 ILK DAG1 ITGA1 PXDN MMP2 COL6A1 ITGB1 PLOD2 ITGAX HSPG2 FN1 NFKB2 MMP14 PECAM1 PDGFRA FLOT1 FBLN1 COL4A1 MIA3 COL14A1 VCAN LAMA5 COL11A2 TGFB1 ADAMTSL4 COL1A2
Column: MSB-18-e10947-s001.xlsx-Tab7-PG_Genes
Caption: can be found in Table EV6. In total, we quantified 6,475 protein groups (Dataset **EV5**)  Dataset EV5  Click here for additional data file

Genes (67): NDUFA9 UQCC2 NDUFA10 NDUFC1 COX6A1 DMAC2L COX20 SDHB ATP5MK NDUFB5 NDUFV1 NDUFV3 NDUFB9 COX10 NDUFB4 ATP5ME UQCRFS1 ATP5F1B NDUFS2 ATPAF1 NDUFA13 COXFA4 NDUFS3 NDUFAB1 ATAD3B MT-CO1 NDUFC2 ATAD3A COX4I1 ATP5PO NDUFA12 ATP5MF SDHC COX6B1 ATP5F1A NDUFB11 NDUFS1 NDUFAF4 COX6C COX5B NDUFAF2 UQCRC2 NDUFB6 ATP5PF ATAD1 UQCRC1 UQCRQ SDHAF2 UQCC3 NDUFV2 ATP5PB SDHAF4 NDUFS4 COX17 NDUFB1 NDUFA1 ATP5MF-PTCD1 ATP5MG NDUFB8 NDUFA11 COX15 COX7A2L DMAC2 NDUFA8 NDUFS8 SDHA NDUFA7
Column: MSB-18-e10947-s008.xlsx-Tab5-Gene_names
Caption: the cytosol and the endoplasmic reticulum, with 22 and 11%, respectively (Fig 3E, Dataset **EV2**)  Dataset EV2  Click here for additional data file

Genes (107): IL2RG RGS18 SLC6A9 CYP4A22 KLF13 SLC11A1 SORBS2 TUBAL3 SLC6A1 SLC16A4 OTULINL HACD1 GNA15 RAP1GAP2 FCGR2C ATP8B4 ADAMTS12 PAMR1 CACNA2D1 CTF1 P2RY13 LRRC15 PTPN18 TUBB8 RNASEH1 KIFC3 GZMB SPP2 FETUB SPI1 CD163 C1orf162 RINL PRODH TCAIM LILRA5 TCN1 TAF1 CCDC69 MLXIPL C19orf38 CLEC4A SLC39A3 GAPT LAT2 INMT FRS2 CYP4A11 ENC1 NAP1L1 ZNF507 RAD51C S1PR3 FAM241B CTSW ING5 PRMT9 SLK YIF1B NTN3 CD84 AFDN CHRAC1 NTM CLRN3 HMGN3 SLC39A13 CRISP3 TIAL1 IFT57 PGLYRP1 SPOCK1 TIMD4 TNFRSF1B CENPU CD300LF PRKG1 TFAP4 PARD6B THBS3 SMLR1 NDUFC1 ULK1 FOCAD RTP3 TRAF4 CHST4 CBARP CD177 LILRA2 ANXA4 IFT22 TTC17 PEAK3 OLR1 CHEK2 PLAU PIK3C2G LILRB4 H2AC21 PTPN3 NFAM1 MFNG MIGA2 PRB2 TREM1 GPSM2
Column: MSB-18-e10947-s013.xlsx-Table_EV4-Gene_name; MSB-18-e10947-s014.xlsx-Tab7-Gene_name
Caption: biological replicates of each cell type, and we define them as “cell‐type specific” (Table **EV4**)  Table EV4  Click here for additional data file

Genes (2413): FAM8A1 DNAJA1 EPB41L3 PIPOX MET DIPK2A ACSL5 H4C1 SLC27A3 TUBB RBMX EIF2S2 TMT1A TBC1D17 CARS1 DIAPH1 RTN4 AP3M1 U2AF2 WDR3 CERS4 ANXA2 ACSM2B MLYCD GRN MIPEP PIK3R4 CNN3 PHYKPL HDAC2 MPV17 MCFD2 HDHD3 NQO2 PICALM RPRD1A GOLPH3L ADH6 CAPZB CRP TTC38 MT-ND5 ECH1 AMT INTS1 PTPRJ HACL1 MTRES1 MCTS1 ST6GAL1 RHOA SERPINA3 C4A CDC42EP4 GPC1 S100A10 GSS RPL36 PAXBP1 GSTM4 DNAJB11 TRIM28 PGM2 ATP5MK SLC25A13 SACS NDUFS6 PDCD6IP PANX1 ALDH1L1 FASN ACSM3 DHCR24 BCO2 GOT2 PFKP NIPSNAP1 STT3B SEC23IP PNPLA7 RPS15 ACACA ACTBL2 NUB1 PTBP3 MYO1C UBE4A NDUFA12 SAA1 KIDINS220 LMNA DDX20 GLRX5 DMAC1 PGD TPM3 DEK SIRT3 CYP2C8 RPS9 LETMD1 ADHFE1 RDH10 ABCD4 SULT1A1 STX17 UBE2N COPS2 STK24 LAD1 ARL1 DNAJC25 ACADM APOO SPR COL4A2 GNA11 ALAS1 STX4 PRKAA1 ERO1B GLOD4 PGM1 RPS28 PTGR1 DDX28 SLC39A10 ABCC1 MFF STK11IP SOD2 SNTB1 MICU2 TK2 HADHA UFC1 PLBD2 SULT1E1 ARAF NSDHL VPS25 KYNU SGPL1 NOMO1 CYP2D6 ACOT1 PAFAH1B2 URM1 DGUOK SDS DHRSX FSCN1 PXMP4 RHOT1 HIBCH SPCS1 C18orf32 ARF6 MOGS SPTBN2 NUP210 PPP2CB ALG5 SDCBP NNT CUL2 GALK1 GPT2 STAMBP PKLR L2HGDH DMPK CDK12 VSNL1 DMGDH FCF1 VCP TIMM13 RBM42 SHCBP1 CRYL1 ACAD9 UBA5 FAF2 NDUFB8 GSTA3 GSTM3 PGK1 ACAT2 CTSD KYAT3 GAS2 AK1 RAB13 CTSF TAF5 PTGES3 SPNS1 PFDN6 COPB2 ALKBH7 VDAC3 BUB3 VPS4B BNIP3 MED14 UGT2B4 TMPO POLR1B CYC1 DST MTTP PBDC1 CLRN3 GCLM AFMID PDPN CAST ATP5F1A BMP1 MYL9 NUDT12 IDH1 PRDX4 SLC35D1 HSD17B12 POLR3A CD58 SHMT2 RNF14 TOMM70 ACOT13 SLC25A20 UQCRH FLNB DPP7 SLC27A2 S100A16 ALDH3A2 PDE12 SFSWAP PTTG1IP LMBRD1 ABCF3 PIK3C2A SCAMP1 FABP1 FKBP4 ATL3 ANKFY1 RPS13 NLE1 POLR3B GNA13 IDE GDI2 MIF ACAT1 PEX16 FARSB SFXN2 AOX1 PSAT1 RNPEP SOD1 TBC1D10A ART4 COX5B FAU EEF1D CUL4B EXOSC4 IFIT5 SRD5A2 FUCA1 MLEC CFL1 SRD5A1 NHERF1 USP15 HIGD2A SH3BP4 ERI3 SQLE MPDU1 GMPR2 PAF1 RHOG THNSL1 CYB5A NKRF STARD10 YWHAQ NCOA5 PYGL KRT17 HPD SYNPO PC NFIC EPHA2 VPS33B BRIX1 ERG28 SLC25A22 LMF1 FAM162A ORM2 SLC26A1 ITPRID2 GIPC2 NARS2 ABCG8 SELENBP1 MSN M6PR MMUT MACO1 MMAA ATM ARCN1 TMED10 SMU1 LRRC47 EPPK1 ARG1 AQP9 NDUFS7 FADS3 INPP5K AKR1C4 CPOX CYP2C19 CYP2B6 ACYP2 PPP1R18 SDHB STAU1 CES1 PVR PDLIM2 MYH14 AK5 COQ9 EMG1 MISP NHERF2 C7 ETFB SMPDL3B GLS2 EXOC2 NUMA1 RPL31 PGLS SERPINE1 TLCD4 SCCPDH CD151 AGXT GMPS GLUD1 PCBD1 A1CF PRXL2A HSD17B6 C1orf35 UROD HSD17B4 PTPA HKDC1 C8orf82 TMEM45A CPSF7 PNP SLC27A5 NEK9 NIPSNAP3A MON2 SF3B2 DDI2 MSMO1 COQ7 FMO5 DNAJA3 BCLAF1 SLC25A30 ATP6V0C SMTN PLCH1 PHB1 DDX39B CAND1 ECI2 CYP2J2 DBI CCT8 SUOX SDHD UQCRC1 APEX1 CRYAB VKORC1L1 STAT5B BPNT2 FHIT ITIH2 PIN1 TST STAT6 AIMP2 PCCB PSMD5 APCS RBMS1 MMAB SMPDL3A RPS24 CLNS1A COBLL1 HMGCS1 MT-CYB NAXE SCP2 EIF5 OSBPL9 MYO18A HSPA9 AGT ARHGDIA FAM120A PFN1 LMNB1 SLC25A25 MIX23 GPI NAPRT MAN1A1 NIPBL USP7 DCPS VWA8 RAP2A G6PD PLSCR3 TM4SF1 TMEM214 SLC11A2 PIAS4 BCKDHB SH2D4A MAIP1 SELENON PPP6R2 TMEM63A TXNDC12 TOP1 XPO1 AP2M1 CD46 HSPB8 CLTB LACTB UROC1 ACTR3 S100A6 RBMXL1 ACSL3 HNRNPR HGH1 MOXD1 APP HIRA EDC4 CYP7B1 PPME1 PDZK1 ALDH2 DDT PNKD NDUFA5 HLA-A PPM1A PIK3AP1 SLCO1B1 FBXO16 PRKAB2 PSMC6 ACOT8 DNPH1 EFHD2 COMMD2 CARHSP1 PITPNB MOCS1 LMCD1 MRPL16 BDH2 RPS7 WRNIP1 PRDX3 C9 APOE TPM4 PRPS2 GSTZ1 GTF3C5 YWHAZ DDX52 B2M LPP NDUFC2-KCTD14 MT-ND3 ROMO1 ITGB6 PARP1 GLOD5 SLC7A2 IDH2 FKBP9 TIMM21 DARS2 TPCN1 CFHR1 CAPN5 TXNDC5 XYLB TGFB2 RPL27 PEX6 VARS2 MPRIP HBA2 SC5D ACTA2 CLTRN GSTM1 VTN SGF29 NIPSNAP2 UFL1 VMA21 IQGAP2 CTPS2 ANP32E PMM2 TOM1 WDR91 LBR RPS20 CPSF3 AHCY PRORP INPP5E CEBPZ MYL12A PPP2R3A ATOX1 CA2 EPHX1 ETFDH CYP2E1 RPL13 ZPR1 WDR44 GRAMD1A REPS2 LGALS1 TCEA1 EFTUD2 PEX1 SEC23A CORO1B SEC24A NDUFB3 MYCBP2 MED23 EPM2AIP1 KNG1 MRPL9 COPE CSNK2A1 BAD EDEM3 ATAD3C ITGA7 SNRPD1 VPS18 TMEM143 DPM1 TMEM123 SEC24C NUDC BCS1L SLC3A2 POLR1G HOGA1 TUBB2A GSTK1 DHODH OXSM HEPACAM PTPRM DOK3 NADSYN1 MSRB2 GNB1 FXYD1 CD63 FLNA KMO LPIN2 PCK1 C8A RPL5 PSMA4 COPS6 DHX30 EMC10 ACSS2 ADI1 AKR1D1 ITGB5 SPAG9 PLA2G15 RAVER1 BSDC1 ZMAT2 TMEM43 CYP4F2 PPIA BAZ1B COXFA4L3 CNPY2 EIF4ENIF1 FNTA TMEM41A LYPLAL1 DYNLL1 LARP1 MBLAC2 YWHAG F7 COPG1 DIO1 SLC35A1 COPS5 HMGN4 PIN4 RALBP1 SAA2 ARSL CAVIN3 RBFOX2 RTCB SAP18 TBC1D15 DOLPP1 MRPS34 RPS19 MANF AGXT2 RPS27 SMC3 BPHL PREB HSP90AA1 PPP3CA ABCB10 VWF DLG1 IMP4 CCDC22 NIT1 CFH SERPINA1 BOK CANX SLC35F6 HMGCS2 CMAS MON1B LARP1B TMEM41B NDUFAF3 MANBA UBL3 UCHL5 LYAR ST13 HMOX1 PDIA3 SMLR1 EIF3K RHEB EHD3 PRDX6 PNPLA6 ACOX3 KDM1A GPAM SFXN3 MYL6 PHGDH PROCR CDS2 RFTN1 GCHFR ALPL YLPM1 MRPL46 LRP1 AGPAT5 MYH9 PPFIBP2 GHDC DBN1 MGST2 NMNAT1 HYOU1 SDHA COQ3 ARMC8 CCND1 GYG2 PGAM1 IKBIP RPS10-NUDT3 TOR1A GALE TRIAP1 COX4I1 ERP29 AKR1C2 JAGN1 ARFGAP3 SERPINA10 TARS1 TM7SF3 NAT8 ACP6 NUFIP2 RAB5B NDUFB10 ICAM1 C1R CD9 CHPT1 COX7C PLCB3 CAPRIN1 AGRN ACOX1 ITPR2 UTP14A IFIT1 DUSP3 HACD2 NEXN HRG TBCA ECHDC1 ABCE1 ACP1 NTMT1 TTC36 NUDT2 BID ABCC2 DAD1 ACTB SEC61B SLC37A4 TSPAN8 UGT1A1 B3GLCT ECSIT TBK1 MBL2 TACO1 TPM1 CAPN2 IFITM3 GCC2 ERC1 ATG4A CLPX HRAS ALDH6A1 FGB SPHK2 APMAP TMEM175 MVP ACTG1 ADH1C PLEC RPL7 EPHX2 TRAPPC1 PARP9 SLC7A6 GAR1 GPC6 C2 SLC25A4 NDUFV2 APOA1 SCAF11 MXRA7 CAV1 COQ5 PTGR2 ZYX PHLDB2 YWHAE CWC15 TMEM70 P4HA2 API5 RPL24 ACBD4 ASGR1 MCRIP2 LYPLA1 SDF2L1 DHRS3 HTATSF1 DHRS4 TP53I3 SCYL1 NDUFS5 MYOF SEC61G GAPDH HUWE1 DDB1 RABEP1 HPGD SFXN4 OR5AC2 AKT2 IPO4 USP8 RTL8C MYH10 TNS1 FMNL2 TMSB10 AKAP1 RPS6KA4 CD2AP CYP51A1 RICTOR DNAJC7 LRP1B SFT2D3 TOM1L2 DDX18 DYNLRB1 RCC1L TMEM82 TCEA3 CPM GTPBP3 MIOS ELF1 PPIF CCT2 MELTF HSD3B7 PARK7 MCCC2 DHRS1 CMPK1 GNE CHST3 CNOT10 CACYBP ISOC2 REEP3 RPL18 AFG3L2 ITGB1 PIGV HNRNPL UQCRQ DLST FAM241A PFKM MCAM CDK5 PMPCB GCLC DGLUCY ANTXR2 RETREG1 AXL PITHD1 TPD52L2 HNRNPA1 IMPACT LRRC8C LYPLA2 AGK DPYSL3 SFXN5 PDCD6 CCNK UGT2B15 ISCA2 PALLD ZMPSTE24 AMACR PYCR1 ACTR1A SRC CYP2C9 MAOA PRMT5 UGDH EDF1 CEP85 PLEKHA7 NDUFB4 TAGLN2 RDH16 GIPC1 MARCKS RPS17 MGST3 THOP1 MRPL23 GPHN DBT FKBP11 SF3B3 CMBL SDHC TSKU MSRA LLGL2 ABCA6 EFHD1 CCDC134 KDSR TMEM126A WDR1 SARAF FERMT2 SMPD1 MPZL1 LMAN1 SUCLG2 TYMP APOC3 CYCS FTCD UPB1 MYD88 MAP4 MGST1 AASS HIBADH SLC22A5 RGN PRCP HSP90B1 RPL27A SIRT5 CCDC47 SLC12A7 PSMB2 GK C1orf115 PRPF31 S100P F12 CERS2 ASGR2 AK3 MAT2A OPLAH TMEM167A FHL2 VPS26A XRN2 CSDE1 TIA1 LASP1 CNN2 TOP2B CHDH SNU13 PSMD12 MRPL10 DUSP11 UQCRC2 NFIB HSP90AB1 RUSF1 SGPP1 ATAD3B MFN2 CD59 SLC67A2 PEBP1 MTCH2 PTP4A1 SLC9A7 TMED5 LGALS9 ACBD5 QSOX2 CDKN2AIP PEX3 H1-2 FAAH CCDC137 YIF1A LRRC40 PEPD IARS2 LRRC8E GOLM2 TRAP1 HEBP2 NCEH1 SQSTM1 TXLNG MAPK14 GLYR1 ST3GAL6 SLC35B3 TRIP11 CYP27A1 BAG2 F9 ERBB2 RBM33 CORO1C NADK2 LRRFIP1 SCD LYRM7 GPD1L PLS3 DHX8 KRT8 MAVS ABHD12 PNKP APLP2 NMT2 ARSB COX6C REEP6 ARF1 ACAD10 ERN1 CYP3A4 SNX9 P4HB RPL23A TMEM9B KRT80 ACLY STXBP1 EIF4G1 HECTD1 TMEM161A TFRC SULT1B1 MX1 PPP1R7 ACAA2 SLC22A9 NLRX1 RPS26 TIMM22 TFIP11 HMGB1 GGCT DDOST ACOT4 CTBP1 RNASEL PSMB10 PODXL TXNRD1 HACD3 APEH NDUFS4 RPLP2 DDX42 CYP4V2 ERLIN1 FBP1 BNIP3L RBKS ALDH7A1 CA14 RANBP1 RAD21 CISD2 TSC22D4 NOL8 CGN ADH5 DGAT1 FHIP2A PNPT1 TMEM192 NAGA RAB27A DERA NUBPL EML4 CYLD NDUFA2 SDC2 H6PD AIFM2 LARP7 MVD RRP12 SLC4A2 OMA1 CD81 POGLUT3 GRHPR NDUFA9 TRAM2 FCGRT ACSS3 CAT S100A14 CAVIN1 COPA KRT18 GSTO1 GLUL SLC39A11 FLII FES ATPAF1 ITSN1 RCN3 ABHD14B COL3A1 ISCA1 RBM39 HSD17B7 EDEM2 ARHGEF10L HAO1 TUBB4A CDK5RAP3 AGMO RPL9 EZR AGPAT2 PAXX POGLUT2 COMMD7 DCUN1D3 CSTA SLC25A6 ANXA1 GSR EXOSC6 UQCR10 PRSS8 KIAA1217 C6 PLP2 SERBP1 MDH1 POLR2E APOD PHKG2 CLUH ABCA8 HAGH RRBP1 COX5A CBR4 GAA OSBP SLC19A3 PUS1 NIF3L1 ACSL1 RAB8B PIAS1 VDAC1 GLIPR2 SLC35B1 PMVK TMEM176B LARP4 MPST UGP2 ENPP1 ECHDC2 VIL1 TKT CYP3A5 MFSD1 SAMHD1 CPEB4 HDGFL2 UGT2B10 ARPC5 MAT2B DDX27 STAT2 NDUFAF7 SIRPA TEFM FICD ADK MYG1 TOR2A NDUFB11 NDUFAB1 HNRNPUL1 AGTRAP ABCD3 NAGS TTC9C CCS SORBS2 MRPL30 ADH1A MAT1A DHRS2 OARD1 CYP2A6 SLC31A1 GPX4 IAH1 ALDOA ACACB MAP1B C11orf52 REXO4 AKT1 PPCS CYP4A11 GPT TRAPPC12 PSME2 PSMA6 ADH4 MTHFD1 COX7B PTGR3 RPS23 GDA TXN2 GFPT1 PRKAG1 PEDS1-UBE2V1 MBNL1 ABCB6 TES TMOD1 RPL4 QPCTL PDLIM1 PRKACA FAHD1 PATL1 HSD17B13 GNMT NPR3 GPD1 PTPRF S100A11 POFUT1 DYNC1I2 HK1 NIP7 RPL10A DMTN CTTN SRCIN1 GGCX RDH11 KCTD21 GMPPB PSMD8 SLC35D2 HIKESHI ABHD6 AKAP13 AADAT DERL2 FBXL8 PFKL SLCO1B3 CBX3 TTPA ATP5MG ACTN4 APOL2 PPA2 MTMR1 ITGA1 HAX1 SLC43A1 MPI NDUFA13 NTN4 RAB11FIP5 MCM3 SRP14 SRSF5 MRPS18B SZRD1 RALA DNAJB12 COG2 RRP1 LPCAT3 COL6A3 SACM1L YY1 SLC38A2 LPGAT1 SRSF11 LDAH UGT3A1 GJB1 CP MRPS28 KLKB1 SMIM20 HYI INTS9 SSB MLKL HP RAB17 ANO6 EEF1B2 PECR PSMB1 NDUFV1 HLA-C HLA-B PCYOX1 ACAD11 PROX1 SARDH NDUFB1 PDIA4 MST1 ACADVL RRM1 SEL1L3 SFXN1 YME1L1 TYMS PRDX5 PYM1 TBL1XR1 NDUFA6 MT-ND1 LDLR DCTD AK2 CYP8B1 RPL18A MRPL15 MT-CO2 RPS16 MPHOSPH6 TMEM177 AADAC EHD1 IGFALS TRAPPC2L RPL14 PHKB FXR2 VPS35 OSGEPL1 RMDN3 ABHD10 CHMP1B PIP4K2B ABCA1 CYP4F3 C2orf72 PURB OXSR1 LMAN2L MTCH1 SLC25A18 DSTN HADHB HINT1 CAP1 HGD RBM6 CADM1 MPC2 INTS4 MFN1 C5 UGT1A9 PAICS PEX12 HAL ITGA2 GLG1 MTX2 PAFAH2 EMD HSPB1 PDIA5 KRTCAP2 NDUFS2 RMDN2 ESRP2 GFRA1 SURF4 ACTN1 SLC7A5 PKN2 DHRS13 PRDX2 ARPC5L TM9SF2 HAAO TUSC3 LGALS4 ACSF2 CCDC9 TM7SF2 DCAF11 PTBP1 PRPS1 CYP3A7 USP9Y AS3MT NUDT8 GLYAT SERPING1 AK4 POTEJ MCEE PLPBP EPS15 GGACT PFN2 TMT1B GLO1 CD99 HS1BP3 ATIC COIL GLUD2 NOTCH2 H1-10 DCXR CPNE1 MICU1 UCHL3 HMGN2 SLC7A7 RAB33B COX7A2L FDX2 FMO3 MRPS35 ACOX2 CD55 HSBP1 COX6A1 CAP2 LGALS3BP TBL3 CRKL MRPS26 SLC25A12 ITGAV RAB2A RPS25 BOD1L1 MAP2K4 TMEM259 ALDH1A1 CFI MRPS31 NDRG2 DARS1 STX7 USP24 GSTA2 GOT1 CYP1A2 SLC22A7 CDC50A RBM12 YIPF3 RAB32 EBP SLCO2B1 KHSRP PGAM5 MMGT1 TUBB4B EEF1A1 SLC43A3 PSMD10 FAM151A CZIB APOC1 JPT1 PEMT AIFM1 TMSB4X AKR7A3 CDH2 NDUFS3 AGPAT3 RHOT2 BCAS3 SPRYD4 ATP5F1D GCKR CLYBL DNAJC3 TMEM185B GPX1 STEAP3 RIPK1 GPX2 SLC2A9 RFC1 DHFR ATP5IF1 GDE1 CNN1 STAT3 PSMB5 CAVIN2 QDPR ESYT2 DDAH1 MTOR UAP1 DAPK3 RPL22 TRIR LHPP FUCA2 MYDGF UBA1 NELFA CAV2 RER1 PAWR CREB3L3 DIDO1 PSMA7 SAT2 ATP5MF C1S RAB35 CTH NDUFV3 EI24 CROT KRT19 MAL2 PITPNA SPEN FAHD2A VPS51 TGOLN2 LONP2 OGDHL KHK LDHD PTMA PPP1R13L DECR1 HP1BP3 CYRIB ARHGAP24 CALCOCO1 PPAT UBA7 RPN1 PPP1R12A NAT1 EIF5A C3 UGT1A4 GAN TPI1 HSPG2 ASAH1 APOH KIF13B NAPA FIS1 CLN5 SFN SBDS ACSF3 DIABLO PPA1 MRE11 MUL1 PUM3 HNF4A PRSS3 YBX1 DAO SOAT1 LRRC8A DHTKD1 NAAA TPMT ZNF326 DMAC2 MANBAL SYNJ2BP-COX16 SDR39U1 ARFGAP2 ALG8 NDUFA1 IFT25 TPP1 PEG10 HADH SORBS1 ALDH9A1 EPB41L2 ENAH CISD1 LAP3 AMDHD1 BST2 RFT1 IDI1 ARPC3 NUTF2 MACROD1 NIT2 AGL EVA1A PPL VSIR UGT2B17 ETFA BDH1 GFPT2 PSMC4 FLOT1 HIP1R NDC1 TOLLIP PCCA ARAP1 TFB1M GNL2 FSTL1 ESD PRODH2 FGGY MRPL17 SERPIND1 MAK16 CSE1L MPG TKFC C6orf120 TSTD1 SSR4 SRPRA SLC75A1 ADCK5 HSD11B1 LARS2 ENO1 SLC66A2 ECE1 FNBP1 PSMD13 SULT1A2 BHMT HDHD5 PGRMC1 AQP11 ABLIM1 SLC1A4 COX7A2 APTX MMP14 PGM3 AKR7A2 ABLIM3 HNMT EHBP1L1 TTC17 GFER DOCK5 MGMT CD44 TSFM XPNPEP3 GALNT2 TNXB NMNAT3 SPG7 PLPP3 KRT7 SDSL TFAM VMP1 ABCC6 ARL6IP5 ABHD16A NDUFB9 KHDRBS3 SH3BGRL3 PXMP2 DPYS GNAI2 CHMP6 ARSD SLC25A5 HOOK1 G6PC1 SLC38A3 NDRG1 ATXN2L MARCKSL1 ENTPD5 MMS19 TRPM4 CRAT ITGB3 AHSG ERBIN PCYT1A LUZP1 MTM1 VRK2 GLIPR1 UCK1 SLC2A2 PBLD D2HGDH PDSS2 ATP5PO EIF4B ERLIN2 SSR1 SPCS2 SNIP1 FDFT1 MLXIPL RPUSD4 ALDH4A1 GNPNAT1 TTC13 DPP4 EIF3G ZYG11B DNAJB4 CIAO2A EXOC4 TIMM8A IGFBP1 TPM2 HMGB2 PEX11G GATB PCK2 NEU1 SCO1 PAH CTSK BAX CPVL PHYHD1 GGH CAMK1 PIGS USP9X ILKAP XPC SHMT1 RPN2 MYO7A TFG RBP4 CRYM UQCRFS1 PABPC1 PNPO PRPF8 ATP5ME PALM2AKAP2 LIG3 NDUFA10 ANXA6 LRRC1 MAGI1 FILIP1L ACAD8 PPP4R2 FXN RPP40 SPCS3 ACO1 PNISR LANCL2 HGF TUBB3 ENDOD1 ATP6V1A PSPC1 CPT1A CPS1 FOSB PDK1 RTCA TMLHE AKR1C3 RBP5 ERP44 DDX24 EARS2 ATP6V0D1 DDAH2 OLA1 AGFG2 MICALL1 STIP1 RELA ERAP1 PPP3R1 GYS1 FKRP IVD DLAT QTRT2 TIMM50 FBP2 PEX11B ANGPTL4 GCSH RTN2 NOP9 COXFA4 ALG2 LIN7C UBE2D2 ATXN10 SLC2A10 COMMD6 GLDC RMND1 MT-CO1 ATP11C SLC25A46 GART BHMT2 NPM1 ARHGEF10 AKR1A1 LPIN1 TMEM205 LDHA GIGYF2 NFASC CTNNAL1 NDUFA7 PET100 MESD SLC16A2 TXN AP3B1 ALG11 GFM1 OAS2 CPQ PDZD11 LIMD1 ACOT12 PLOD2 PEA15 RP2 TSPO CES2 FAH ALDH1A3 EPS15L1 CARS2 CDC5L ITPR1 ACSM5 GNB2 HBS1L PML GALT EIF4A2 PITRM1 NMB TCERG1 UGT2A3 ARFIP1 OXNAD1 TJP3 ACADSB METAP1D TAT AHCTF1 HPRT1 INSR PEX13 FN3K MLX YBEY INTS6 SPRYD7 GLYATL1 PON1 ERLEC1 INTS11 HDLBP ACO2 RRAS ARFRP1 STT3A MTHFS ALDOB SCRN2 ARHGAP35 ALDH8A1 SH3PXD2B ADH1B LTA4H HMGCL CPA4 ABCA2 TSPAN9 TPST2 DNPEP ENO3 PRKACB NOL10 CNBP APOL3 MCAT ALG1 KPNA6 ASL NANS GLMP SLC39A1 ASMTL DHX15 ACIN1 WLS SIGMAR1 GALK2 GDF15 CYP4A22 CDC42EP1 C1orf198 TUBB6 RRAS2 PRDX1 RPL38 NAXD USO1 ABCB11 SNRPD2 FAM114A1 NNMT MGAT1 SELENOO SLC46A3 ATP11A HMGCR ACTL6A ADAM15 ALG6 GYS2 GATM ALAD NUDT6 IGF2R TREX1 OTUD7B SUMO3 ANPEP SUMO2 CIAO1 MRS2 PDZD8 GNAI1 GSTT1 LMO7 UQCRB LCLAT1 ATL2 BSCL2 COL12A1 ABCB7 NENF HINT2 CYP4F12 SEC11A HNRNPA1L2 ST3GAL1 SDR9C7 GNL1 FMO4 RAD23B SULT2A1 TALDO1 RCL1 ISOC1 MAPRE1 UGT2B7 PLIN2 NMT1 SLC38A1 CYSTM1 SPECC1 ADIRF CTSB RPS12 PGRMC2 HSD17B11 PPP1R9B PALM3 TBC1D23 PALMD HSD17B8 NOB1 COPB1 ENPEP SLC2A1 SLC25A11 PRKCSH PRPSAP1 TOR1B KIF21A DIMT1 SELENOF BLVRB SRSF7 TMEM97 QPRT SAR1B FN1 CTSH EPDR1 INF2 LSM3 ACADS UGGT1 HSPE1-MOB4 FLNC GLS VAMP8 TRA2B CGNL1 DMD ABAT DFFA PDF CLCN7 ME2 FKBP5 PEX14 RPS11 EEA1 GORASP2 PTAR1 SORD MME FADS2 ASS1 CNOT12 A1BG B4GALT1 ASPG HMGN1 SPPL2A TMED3 NDUFS8 ATG3 TSPAN3 MYO6 CLTA MAPRE2 KLC1 STAM2 FAS OSBPL11 SIN3A STARD5 ADSL WDR26 PREP ALDOC XDH NAA30 TTR ALDH1L2 RPS14 FDPS ATP5F1C HDGF COMP POLG MTRR RAP1B PSME1 NDUFS1 C19orf12 GID8 WDR11 AIG1 NUDT7 SLC25A15 SART3 ASPH CWF19L1 COMMD3 LAMA2 THRAP3 SRSF10 HPX USP5 DNAJB1 TECR RACK1 RAP1A KIF15 ASPM PHYH TMEM135 TMEM245 GSN MPHOSPH10 ECHS1 STAG1 PLIN3 SNAP23 HAO2 COQ6 CYP4F11 SNRPE PHKA2 LMAN2 SEC16A RPS2 GCN1 RPL10 NACA CTSS ACAA1 GXYLT1 MRPS10 PRRC2C GCK RHOF CBR1 NDUFA8 CDK9 GOLIM4 NDUFAF6 IL6ST NUCB1 DHCR7 UMPS TCAIM HMGN5 AKR1B1 AATF GLYCTK COQ8A AMBP CLP1 RPS18 HDAC6 MT-ATP8 CSTB IBA57 TMOD3 ANK2 GAMT F2 RAB11FIP1 CEMIP ASB9 NDUFA11 NOC4L SAA2-SAA4 GCDH H1-0 RPSA DMAC2L RPS3 CELF1 CA5A HNRNPC XTBD1 SLC39A14 SUMO1 CTNNBL1 APRT PRSS1 ETFRF1 FKBP2 RRAD RDH5 SCLY CBLB FAM50A GSTA1 ACOT2 SBF1 GBE1 CNDP2 ATP5F1B CLDN3 STXBP2 HMGB3 TGFBR1 DCD RPS5 TFPI OAT TNIP1 PRPF4 NUDT16 BKGD SKIC2 IMPDH2 ARHGAP1 IL32 ATP11B MKRN2 RPL26 VIM GPRC5B SLC2A6 VTI1B RPL12 MRPL32 TUBA1B PPP2R5A ZBTB7B PSMD3 AUH WDFY1 H2AC21 SMARCC1 EIF1B LSS SMIM15 HNRNPUL2 TUFM HTRA1 SERINC3 ADAMTS13 CRYZ ATP5PF PPIB TJP2 PHB2 PRPF6 PCYT2 CPT2 PSMD7 LIMA1 DDO OAS1 ROBO1 ATP13A1 TXNL1 SLC25A42 STARD3NL ATP6V1E1 RPS29 UFSP2 COA3 SGMS1 MCL1 HSD17B2 SEC11C H1-5 SF3B6 ANXA3 AZGP1 TRUB1 FBLIM1 MFGE8 PLK1 NDUFAF4 MCCC1 PRPF19 GANAB DECR2 C4BPA EEFSEC GNAS CPPED1 RBM34 MAP2 VAPA SLC38A10 ORM1 RPS21 RBBP5 PLIN4 VPS28 SP100 MVK ATP5MJ SEC14L2 ITPR3 SEC61A1 EPRS1 TRIM14 ADIPOR1 EHHADH STOM GBA1 FRRS1 LRG1 SLTM CAMLG WBP11 ARF4 FBXO6 PSMB3 SLC38A4 OTC DIRAS2 DIP2B CEBPD JPT2 DDX17 ALDH5A1 GALM APOA2 ITGA3 ACSM2A BNIP1 FAM185A GPRC5A OCIAD1 CEPT1 ELP1 FITM2 CAPG PSMC5 DNAJC5 CALD1 TF RPRD1B PON3 MEST FARP1 SFT2D2 ATPAF2 ALG3 SEPHS2 SUPT5H NAA35 CYP39A1 ARFGEF1 LSM4 MT2A TMEM167B H3-7 BAAT PDCD4 GC UBP1 TTC19 PRKAR2A HPR CNPY3 RIDA FH SNRPD3 FGL1 COMT BCKDK AHNAK GSK3A CSRP1 COL4A1 HSDL2 RAB1B NRP2 RXRA
Column: MSB-18-e10947-s007.xlsx-Tab2-PG_Genes
Caption: triplicates and single‐run proteomic measurements, 7,501 proteins were quantified in total (Fig 6A, Dataset **EV4**)  Dataset EV4  Click here for additional data file

Paper: PMC9112488 (part 1 of 3)
